Paper: PMC8843903
Gene lists read by software from the paper's tables and supplementary files (Rummagene). Names were converted to human gene symbols, whatever the organism studied; row order is not kept.

Column: 429_2021_2399_MOESM1_ESM.docx-4-Unnamed_0; 429_2021_2399_MOESM1_ESM.docx-5-Unnamed_0; 429_2021_2399_MOESM1_ESM.docx-6-Unnamed_0; 429_2021_2399_MOESM1_ESM.docx-11-Unnamed_0
Caption: Supplementary file1 (DOCX 559 KB)
Genes (5): F8 SLC10A7 F7 SLC10A4 F3

Column: 429_2021_Article_2399.nxml--Unnamed_0
Caption: Table **1**  ICC of EEG alpha power for left (F3, F7, P3, P7) and right (F4, F8, P4, P8) electrodes for EEG system 1 (Brain Products) and EEG system 2 (BioSemi) for the eyes-closed (EC) and eyes-open (EO) condition, respectivelyECF3F7P3P7F4F8P4P8
Genes (6): F8 SLC10A7 QPCT F3 SLC10A4 F7
